Paper: PMC12499538
Source: Rummagene, which extracts columns of genes from supplementary tables. Genes are given as human symbols even where the study used another organism, and not in the table's order.

Column: TASN_17_2542998.nxml-Table_1-DEG
Genes (12): BGN ITGB6 IRAK4 VSIG4 CD14 CIITA S100A9 CSF1R S100B SLAMF8 POSTN PIK3CG

Column: TASN_A_2542998_SM0452.pdf-0-Gene_Symbol
Genes (34): ARHGAP18 LMO2 SLCO2B1 RASGRP3 FCGR2B HLA-DQA1 LILRB5 APOBR PIK3R5 SIGLEC1 TBXAS1 ACP5 HLA-DPA1 MS4A4A PIK3AP1 PIK3CG CD163L1 CSF1R LPAR6 SLA MSR1 SAMHD1 TNFRSF14 PTPRC OAS3 PILRA CD74 FYB1 UTY CD53 CIITA PTPRO NPL CD14

Column: TASN_A_2542998_SM0452.pdf-1-Gene_Symbol
Genes (37): ZNF736 GMFG SKAP2 PLEK KCNJ5 IL10RA FUCA1 SRGN LY86 MILR1 MYO7A HLA-DOA TAL1 MYO1F RCSD1 CHCHD2 AOAH DOCK10 FCGR2A PECAM1 PLCB2 LYZ S100B ATP8B4 PARVG KYNU HLA-DRB1 OAS2 TMOD2 HLA-DPB1 RASGRP4 CLEC5A CTSC JAML RNASE1 DOCK8 COL17A1

Column: TASN_A_2542998_SM0452.pdf-2-Gene_Symbol
Genes (38): GGTA1 SLC37A2 CGAS FGD3 PTAFR THEMIS2 GIMAP8 DHRS9 CPM FCGR2C TRPM2 ITGAM CD80 TASL RNASE6 AIF1 CD86 FERMT3 ARRB2 C1QA TMEM273 PLCG2 CLEC10A HSPB6 ITGAX TFEC HLA-DMA WAS RASSF4 SPI1 CXCL12 SIRPB2 CLEC7A SIGLEC10 C5AR1 ITGA9 SIDT1 CCDC170

Column: TASN_A_2542998_SM0452.pdf-3-Gene_Symbol
Genes (37): GIMAP6 BMPER TREM2 INPP5F CHIT1 PRAM1 ARHGDIB GIMAP1 CD40 MS4A6A DOCK2 TLR2 ARHGAP4 TRIM4 TM6SF1 FCGR3A DENND2D RASAL3 CD28 TMC8 MFNG LAPTM5 MOB3B SYK WDFY4 ZNF558 MPP1 FMNL1 MS4A7 CD300LF CRYBG1 TIFAB NLRP2 RCBTB2 FGL1 TLR8 TAGAP

Column: TASN_A_2542998_SM0452.pdf-4-Gene_Symbol
Genes (38): CD84 CCL13 BLNK STAB1 FPR1 NCF4 NLRP3 STAC SUCNR1 B3GNT5 C1QB LPL AP1B1 SLAMF7 BTK CSF2RB HLA-DMB FCGR1A SULT1C2 TYROBP CYFIP1 ARHGAP30 CD48 SLC2A9 ACE CBLN4 ALOX5AP FCMR CD180 TRAF3IP3 TFCP2L1 CORO1A KLHL6 TNFRSF1B AMPD3 ZNF280D SIRPA IFI44

Column: TASN_A_2542998_SM0452.pdf-5-Gene_Symbol
Genes (37): PTPN6 CTTNBP2 HPGDS NOD2 LIPA LSP1 SCARF1 LST1 RHOH ADGRE2 PSTPIP1 IL16 ADAP2 DTX1 ST14 TMEM86A C1QC ATP6V0D2 ST18 CCR1 FGD2 ZNF502 DOK3 LAIR1 MKNK1 MAP3K5 ITGB2 ADORA3 SIGLEC12 MMP12 TMIGD3 OTULINL SPN NFAM1 CYTIP EVI2B OAS1

Column: TASN_A_2542998_SM0452.pdf-6-Gene_Symbol
Genes (36): POTEF TEC TSPAN33 GATM PLD4 GAS2L3 ARHGAP45 SLAMF8 DCX MPEG1 SLCO2A1 CD4 CNN1 KCNQ1 IGSF6 OSCAR CYTH4 SLC18B1 EPB41L3 CYBB EYA2 DOCK4 TLR5 ARHGAP9 TNFAIP2 SIRPB1 TBX15 TLR1 SLC15A3 FLVCR2 FGR TNFRSF11A BIN2 GPR84 CCL3 HLA-DRB5

Column: TASN_A_2542998_SM0452.pdf-7-Gene_Symbol
Genes (35): MYO1G FES ADCY7 SIGLEC15 FGD5 SNX10 PCDHGA8 CD163 PKD2L1 ABHD12 VAV3 PLB1 RNF144B SCIMP RASSF2 ACVRL1 VSIG4 TSPYL5 VAV1 DPEP2 ADAMDEC1 MYH14 MAFB HLA-DQB1 ACER3 GPSM3 HLA-DRA RYR1 IL4I1 NME8 NRROS CASP10 SELPLG SMAP2 IKZF1

Column: TASN_A_2542998_SM0452.pdf-8-Gene_Symbol
Genes (37): ZNF528 IL10 ARL11 IQGAP2 RCN3 STARD8 NCKAP1L NCF2 IRF5 CD22 BRCA2 PTPN18 S100A9 SLC11A1 TDO2 PARP12 IL1B MFSD1 TXNIP SERPINA1 CD33 PARP15 IRF8 SASH3 CAT GIMAP4 SGCD ITGAL HCK RNF130 PKD1L3 CR1 CTSZ FCER1G CAPG PRDM1 GK

Column: TASN_A_2542998_SM0452.pdf-9-Gene_Symbol
Genes (34): ARHGAP25 RTN1 MACC1 MNDA PCDHGB4 ITGB3 TMEM144 SH3KBP1 TNFSF13 CRYBB1 PYHIN1 SLC38A6 FOXP1 GSDMA MICAL1 MICB CARD6 P2RY6 CD200R1 LCP2 PIK3CD CCDC88A ANPEP PDE3B CD209 CTSF LGMN GPR85 GPR34 CTSS NLRC4 CYRIA GFRA2 PTPN22

Column: TASN_A_2542998_SM0452.pdf-10-Gene_Symbol
Genes (33): MS4A14 IL1RN IRF4 TUSC1 GM2A PRRG4 PLEKHO2 SLFN11 RYR3 ZNF717 APBA1 FRK PDGFB ITGB6 S100Z P2RY13 SLC45A4 FCER1A TMEM62 KCNE4 MMP9 TUBGCP5 TIPE2 GRIN3A RENBP PTGDR HS3ST2 L1TD1 SMS HLA-DQA2 SAMSN1 MBOAT1 TMEM150B

Column: TASN_A_2542998_SM0452.pdf-11-Gene_Symbol
Genes (36): TUBA4A GABRA3 C5AR2 TAP2 ADA2 C3AR1 CARD9 FAM20A GPR183 RGL1 HK3 XAF1 SDS TLR6 NCEH1 FPR3 PCDH12 FPGT LYL1 LRRTM1 EMILIN2 LRRC4 SGO2 MS4A4E ANKRD44 CNDP2 IFI44L SLC29A3 EVI2A DES MAP2 CAMK1 ZNF132 TMEM140 LRRK2 GPR82

Column: TASN_A_2542998_SM0452.pdf-12-Gene_Symbol
Genes (37): LRRC3B PIK3R6 CLDN6 CTSW ERMN HMOX1 TCTA DENND1C LILRB2 DCPH1 LGR5 VPS37B GPR150 CYSLTR1 MYO5A DOK2 PTPRJ CASP1 HSD17B4 YWHAH C18orf54 MRC1 SNX20 CD68 CCR5 CNTRL ADGRE1 GPR141 TNFSF12 CTSD GRHL2 CEP128 ZNF710 HAVCR2 TUBB1 DMXL2 RAB39A

Column: TASN_A_2542998_SM0452.pdf-13-Gene_Symbol
Genes (32): CCL3L1 ASPG HTR7 GRK3 ZNF267 LTC4S MEFV CCL4L2 UNC93B1 SLC43A3 LILRA6 ST6GAL1 GPBAR1 TMEM26 PLA2G7 FABP5 SLC28A1 ABI3 ZNF366 VSIR LAP3 KCNK13 RUNX3 ADGRE5 TSPAN18 NINJ1 ANKRD34B TLR7 ARRDC2 GPR160 ZNF829 EPHX1

Column: TASN_A_2542998_SM0452.pdf-14-Gene_Symbol
Genes (32): LAMB3 RBL1 FMN1 CTNNA2 SFMBT2 HCLS1 GABRP COL23A1 GUCY1A1 TNFSF10 LRMDA MR1 ANKRD22 RGS19 STAP1 ALPK2 FLOT1 GALNT3 MNS1 ATG4C APOL4 NRP1 TRIP13 ADPRH GRAP GINS4 TMEM200C ITGB7 CENPE PPP1R16B LILRB3 TDRD9

Column: TASN_A_2542998_SM0452.pdf-15-Gene_Symbol
Genes (9): KNL1 PRSS36 SCD5 ZNF501 PLCL2 CCRL2 TNNI2 MNMIP1 ZC3H12D

Column: TASN_A_2542998_SM0452.pdf-16-Gene_Symbol
Genes (36): FDXR LIF USP53 KCNIP1 VIPR2 PDGFD LRRN4 GPR143 OPN3 IER5L SLC7A14 ZMAT3 CD55 NPW ASPNAT CYBRD1 IL18 FHIP1A USP2 CTNNA3 FZD4 BBC3 SHROOM2 ANXA8 UPK3B ELOVL6 DHCR7 HLA-A PTCHD4 SEMA3C PPM1D PPM1H PLP2 RPS27L ADAM15 CD82

Column: TASN_A_2542998_SM0452.pdf-17-Gene_Symbol
Genes (36): LRP6 SLC2A1 ZNF219 CPNE7 CXADR JUND EDA2R RAB11FIP5 ARMCX1 PARD6G LRRC42 WWC2 NOS1AP CDKN1A CMBL LYNX1 OGFRL1 DAB1 GLIS2 MTSS2 BIRC3 MUC19 DTX4 TAFA3 DUSP4 DOK4 PPARA NIPAL1 PRKCI YPEL2 GCNT2 SLC45A2 SERPINB9 SLC16A7 BDKRB1 TP53INP1

Column: TASN_A_2542998_SM0452.pdf-18-Gene_Symbol
Genes (36): VAV2 GABRB2 FOXN3 PYGO1 PLEKHH2 DIXDC1 BCL2L1 SEMA3E FAM177A1 KCNC4 CAPN2 SUSD5 PRKCB NKX2-3 SPRY1 COL6A6 LGALS3BP ANKRD18B TFAP2A MYO10 FASN BMP4 KAZN SEZ6L2 MSANTD3 SCG5 FLNC PARD6B CTSH STX3 DNAI3 ITGA3 TMEM253 KCNK15 UBXN4 ADAMTS7

Column: TASN_A_2542998_SM0452.pdf-19-Gene_Symbol
Genes (16): DBP EPHA2 PDPN AASS ALDH1L1 HEG1 HFE PDP2 NYNRIN SPRR2F NSG1 SYTL5 PHLPP2 MMP15 NHSL3 WNT9A

Column: TASN_A_2542998_SM0452.pdf-20-Gene_Symbol
Genes (30): UTY ZNF880 IRAK4 ZNF568 ZNF667 HAS1 ZNF471 ARMCX6 ZNF717 ZNF300 FPGT ZNF229 ZNF528 EHHADH ZNF736 ZNF829 IL7R ACOT2 ZNF595 ACOT1 INPP5F PUS7L ZNF677 EDNRB GNA15 S100A9 S100B ARMCX2 CCDC68 CEBPZOS

Column: TASN_A_2542998_SM0452.pdf-21-Gene_Symbol
Genes (16): HLA-DQA2 SPINK6 MNS1 MAP3K13 MAP3K8 CD14 CXCL5 ZNF350 TRIM4 CRIM1 PCDHA2 ARHGAP22 VSIG4 RDH10 SLAMF8 ZNF311

Column: TASN_A_2542998_SM0452.pdf-22-Gene_Symbol
Genes (25): HAS2 CDC50B PCDH9 MYH14 SLN MINAR1 CDH7 LEFTY2 SLITRK6 SLC1A6 SLC4A4 SOX8 ITGB6 TCIM KCNC3 ADGRL3 PLPPR4 TMEM100 IGDCC3 ARHGAP40 EPCAM PTCHD1 CYP26B1 PLAGL1 GPM6B

Column: TASN_A_2542998_SM0452.pdf-23-Gene_Symbol
Genes (38): NOTCH3 DSG2 PTPRF TPM1 NAV2 PTGIS MFAP2 SYNPO NFIB NFIX MOXD1 KRT7 FRMD6 KRT19 CTTN EDIL3 COL25A1 FAT1 ZFHX4 HMCN1 KIRREL1 SVIL OLFML1 COL18A1 WWTR1 CRABP2 HEPH CDKN2B CALD1 FSTL1 FKBP10 IGFBP3 RNF150 ENC1 MYLK LTBP1 SCUBE3 TGM2

Column: TASN_A_2542998_SM0452.pdf-24-Gene_Symbol
Genes (38): MEX3A SFRP4 TTN CAPN2 DSP ST6GAL2 MCAM SYTL5 GFRA1 FAP CAV1 SFRP1 THSD4 MSRB3 MID1 ANXA3 PAWR CLSTN2 PDE5A TEAD2 EXT1 EFNB2 SLC16A9 FAM171A1 CPE IGFBP2 AFAP1 TINAGL1 LAMA4 EHD2 FHL1 GDF6 NYNRIN CPXM1 AMOTL2 EPHB4 LAMA5 GATA6

Column: TASN_A_2542998_SM0452.pdf-25-Gene_Symbol
Genes (38): DCLK1 DSC3 PCSK9 JAG1 NNMT MYOCD AASS GJC1 SPOCK1 SALL2 ERBB3 NCKAP1 NLGN4X BMP1 LRRC17 DCHS1 SHROOM2 DOCK9 DAB2IP FAT4 ERRFI1 IL33 TSPAN2 CHST3 ANO4 PFN2 YAP1 NOX4 PRKG1 SPARC DMD ENAH PEG10 TFPI DLC1 MAP1A MET MYL9

Column: TASN_A_2542998_SM0452.pdf-26-Gene_Symbol
Genes (36): PLCE1 OLFM4 ANK3 SMOC2 ARSJ PTPN14 SYT10 GABRB3 ADGRL2 COL26A1 CAP2 PTPRD INHBA KIF5C TYRO3 RBPMS TEAD3 SLC37A3 MAP3K20 CACNA1H PKP2 LAYN TNS1 SGCD VANGL2 ITGA3 TFPI2 GBP1 CNTN1 LIMS2 ADGRL3 B3GALT2 ERG AJUBA CDC42EP1 LMCD1

Column: TASN_A_2542998_SM0452.pdf-27-Gene_Symbol
Genes (38): VCL ZNF521 PCDH7 ARHGAP23 PALM GAS2 ZFPM2 MDFI NHSL2 NTRK2 SYNPO2 SERPINH1 NEBL GPC6 CCDC3 PRKD1 AEBP1 NPR3 C1orf198 BCAR1 NR2F2 CAV2 KRT17 LTBP2 HDGFL3 ASPN CILP2 ITGA2 TSPAN9 F2R PHLDB2 RARB CD248 SAMD5 RAB34 TUSC3 SLITRK5 COL2A1

Column: TASN_A_2542998_SM0452.pdf-28-Gene_Symbol
Genes (38): PSAT1 LAMC2 C7 ADAMTS16 DACT1 IL17RD FIGN PLN PPP2R2B LEFTY2 MEIS3 SH3BP4 PDE3A CDH3 SERTAD4 VASH2 TEAD1 LYPD6 TET1 PATJ ROBO2 MXRA8 SERPING1 EHD3 BAMBI S100A10 SHROOM3 ISLR GREB1L JAM3 ADAMTS7 FILIP1 SCARA3 MYH11 CACNA2D1 GLI2 EPHA4 KCTD15

Column: TASN_A_2542998_SM0452.pdf-29-Gene_Symbol
Genes (37): HOXA3 NCALD BMP4 MPPED2 TSHZ2 UNC5C PXYLP1 TSPAN18 COL12A1 JUP TPM2 COL9A3 NEXN FBN3 CDH6 AMOTL1 LRCH2 GABBR1 CLIP3 EFEMP2 FNDC5 SEMA6A LOXL1 OSMR KLF12 CSRP2 PDGFRB MDK CNTNAP2 VLDLR CACNG4 ANXA1 SNAI2 TMEM98 SORBS1 GPX8 ITGB6

Column: TASN_A_2542998_SM0452.pdf-30-Gene_Symbol
Genes (36): RBMS3 PLEKHG3 RASGRF2 GPR161 DMKN CREB3L1 PTPRZ1 TDRP CNTN4 SLITRK6 ADAMTS5 OSBPL10 FAT3 FLT1 MATN2 SEMA5A TGFB1I1 DCBLD2 ADAMTS20 PALLD GXYLT2 PTPN21 CKAP4 PDLIM1 ADGRA2 ELAVL2 SMAD9 CRIP2 ERBB2 HSPG2 SIM2 CLDN6 ADAMTS1 MYH10 IGF2 ID4

Column: TASN_A_2542998_SM0452.pdf-31-Gene_Symbol
Genes (36): ARSI FST APBB2 EPDR1 ISL1 TNFRSF19 NCAM2 SGMS2 BAHCC1 GALNT5 PPP1R3C CGAS AIF1L KCNT2 TC2N NHSL3 MARK1 IGFBP7 SPOCK3 PCDH1 TTLL7 FGFR3 PTCHD1 TPD52L1 ADAMTSL1 GPSM1 ADGRB2 CNN3 TPBG LHFPL6 ADAMTS6 BOC NTNG1 DENND2A HOXC6 PAK3

Column: TASN_A_2542998_SM0452.pdf-32-Gene_Symbol
Genes (38): EFNA1 GATA3 FGF13 TMEM47 PTGER3 P4HA2 VGLL3 TLCD4 ARHGEF17 C6orf132 MN1 PID1 SYDE1 ABCC9 KLHL4 SPOCK2 ASAP3 TEX15 MEGF6 CGNL1 FERMT1 KDELR3 PLSCR4 GPR173 NFATC4 ITIH3 B4GALNT4 ID1 SYT11 SSC5D EFHD1 BMP6 FBXL7 IFITM3 LILRB2 TNFRSF21 VASN HOXB3

Column: TASN_A_2542998_SM0452.pdf-33-Gene_Symbol
Genes (37): GLIS3 GLT8D2 ROR1 SERPINE1 TEK CHN1 KIAA1671 ARHGEF25 SLCO2A1 PDE10A RCAN2 PCDH17 RASL10B SOX11 FIBIN RAB3D ZNF558 LOXL4 P3H4 MEDAG NOVA1 FLNA CEBPZOS RGS5 TUB SYT1 SBK1 PLTP SIX4 AFF3 S100A16 PPFIBP1 GPR176 MMP16 PRICKLE2 DAAM2 PLXNB1

Column: TASN_A_2542998_SM0452.pdf-34-Gene_Symbol
Genes (35): TRIL TCEAL7 FAM110C PLA2R1 SCRG1 DPYSL5 SLC16A2 KALRN RBP1 FNDC1 DIPK1B CPT1C TLN2 FHOD3 CRIM1 KIAA1549 FCGR3A HIF3A MPP7 NNAT FGL2 FRMD5 GLRB ADAMTS18 PGAP4 LTBP3 MAMDC2 KIAA1755 LY6E LRRN4 IGLON5 MBOAT2 GRID2 BAIAP2L1 TENM3

Column: TASN_A_2542998_SM0452.pdf-35-Gene_Symbol
Genes (37): KIF7 SH3D19 LRP5 RAI2 EGF DSEL ANGPT1 CHRNA1 NALCN ARFGEF3 COL5A1 IL11 CHRM3 PROM1 LSAMP AHNAK2 PKIA GULP1 EMILIN1 LRRC4B ADGRA3 ERVMER34-1 LARP6 DNAJA4 CCN2 SLC6A9 DOC2B LRRTM4 PPL ASAP2 NEFM ZDHHC15 WNK2 APELA LMOD1 PCDH19 ACTG2

Column: TASN_A_2542998_SM0452.pdf-36-Gene_Symbol
Genes (37): CSPG4 SHISA9 SEMA3F SNTB2 DLG3 CALB1 FZD4 DKK3 TGFB2 B3GALT1 EGFR JAK3 PENK HOXA13 PLBD1 DACH1 LGR5 RWDD2B THBS2 SGCE EFNA5 FLRT3 STC2 IGFBP6 EPHA7 PERP KCNN2 ALPK2 ETS1 FBLN2 SHROOM4 PCYT1B EMCN HOXA10 FHL2 BEND7 COL4A2

Column: TASN_A_2542998_SM0452.pdf-37-Gene_Symbol
Genes (37): DPP10 OAS2 DSTN NDNF NIPAL4 PAM DIXDC1 TCF7L1 CTXN1 CEMIP2 IFI44L ZNF736 FOXO6 RBPMS2 CYFIP1 PDZD2 PLPPR3 ZNF532 ABCG1 BDNF ST6GALNAC3 LIN7A FCGR2B ATP8B2 AFAP1L2 OLFML2A ZNF248 CSDC2 PTPRM SIGLEC1 HOXA11 TMEM132A IQCJ-SCHIP1 GFPT2 RFLNA RNF207 NES

Column: TASN_A_2542998_SM0452.pdf-38-Gene_Symbol
Genes (35): EGLN3 KANK2 AGRN DOK6 ECE1 NEGR1 FGD1 CCNJL PEAR1 TSPYL5 SYNC PTGDR ADAMTS12 EVA1A DCC SRPX PRUNE2 EPHA3 SULF1 LIFR CLIC4 ARHGEF28 SLC2A1 WNT5B TUBB6 SALL1 APLP1 HOXA5 NUDT11 ZNF423 EFS BEND4 ZNF502 DIRAS3 PROSER2

Column: TASN_A_2542998_SM0452.pdf-38-Gene_Symbol_1
Genes (35): ST6GALNAC5 CBX2 SV2A SLC27A6 SOX4 RBFOX2 CYP26B1 DZIP1 ARHGAP29 EXPH5 LRRC49 DOK4 FAM169A ZNF677 DMRTA1 INA TEAD4 RAB3C SAMD9L SLC40A1 SRSF12 PRSS12 TRNP1 CAVIN2 NALF1 KCNMA1 AKAP5 CYB5R2 AADAT C14orf132 IFI44 MAL2 LAMB2 FBN2 TRPC4

Column: TASN_A_2542998_SM0452.pdf-39-Gene_Symbol
Genes (34): AMIGO2 KCNIP4 RASSF9 VPS37B RAP1GAP MGAT3 FERMT2 GCNT4 RCN1 MAGEL2 GNG11 RBM20 RNF152 CCDC85A SDC1 FPGT ANXA2 FRMPD4 PLCB1 ELOVL2 CAVIN3 GLIS2 TCHH GLI3 PKNOX2 DAG1 SLC1A1 JPH2 GRIN2A HOXA9 SNAP25 NECAB1 LRRC7 MID2

Column: TASN_A_2542998_SM0452.pdf-40-Gene_Symbol
Genes (35): ADCY2 CHST9 LEF1 DSC2 GUCY1A1 PTPRU RUNX1T1 PCDH10 SPTBN2 OPCML LRRN1 PHGDH TBX2 PCDH9 CTSF AKT3 EPSTI1 CTNND2 ANTXR2 F2RL2 SEL1L3 PGCKA1 PAMR1 DDAH1 DOCK6 SYT14 PLEKHA7 ITGAV TMEM132D SEPTIN8 ANGPTL2 COL4A6 ARHGAP28 ABHD17C IAH1

Column: TASN_A_2542998_SM0452.pdf-41-Gene_Symbol
Genes (36): FZD7 HHIP NFIA JCAD HOXB6 BICC1 ITGB1 NUMBL FKBP14 FLNB LURAP1L GABRQ PLIN2 ABLIM1 GBP4 ADAMTS15 KCNK1 GAS6 SCN2A GNA14 RHOD KAZN MYO5B CCDC8 TMEM178B PRDM8 HEG1 ARNT2 ECHDC2 PIANP STMN3 PITPNM2 KIAA1549L CD163 CAT ITM2A

Column: TASN_A_2542998_SM0452.pdf-42-Gene_Symbol
Genes (38): TMEM178A UACA GPR37 ZNF844 ZBTB8B GRB10 CHCHD2 STOX2 SH2D4A ZNF568 PPP1R12B C11orf87 GPRC5A KLHL29 MAGI2 NID2 SH3BGRL2 TUSC1 GPX7 SCAND3 LINGO1 JPH1 MMP24 KLF5 FAM229B FAM114A1 SOX5 ZNF391 ADCYAP1 CSMD2 ITGA8 TWIST1 DRP2 SETBP1 MYH14 IFFO2 SAMD12 IGSF9B

Column: TASN_A_2542998_SM0452.pdf-43-Gene_Symbol
Genes (33): OLFML2B MAB21L2 CCKBR CELSR1 FSTL3 FZD8 PDZD4 MYH7 FOXC2 ADAMTS14 ITGA9 BMP2 FGFR1 COL5A3 CYP27C1 CRMP1 GLIPR2 TENM2 NEFL GRB7 ADAMTS3 TENM1 GALNT13 SOX9 DPP7 ZNF829 MRAP2 QPCT CRPPA COL4A4 WNT11 RHOJ PEG3

Column: TASN_A_2542998_SM0452.pdf-44-Gene_Symbol
Genes (21): MME PRDM6 DKK1 ETNK2 ST8SIA2 B3GAT1 POGLUT3 ALPK3 LAMC3 WNK4 GNAO1 TBL1X SBSPON COL4A1 OAS3 CLUL1 FOXP2 ADGRG6 HECW2 CERCAM KITLG

Column: TASN_A_2542998_SM0452.pdf-45-Gene_Symbol
Genes (29): C5AR1 RPS4Y1 TP53 SLC1A3 LYPD1 FCGBP MELTF STAB1 CD83 LRRC39 GYPC LIMK1 INSIG1 LGALS12 FAS TMIGD3 DDB2 FCER1A CH25H ZNF385B VSIG4 CD14 IGF2BP2 WNT5A MAFF ZMAT3 EDA2R USP6NL RPS27L

Column: TASN_A_2542998_SM0452.pdf-46-Gene_Symbol
Genes (17): FUT7 CD28 ITGAL C1orf162 TNFSF15 MDM2 OSBPL3 KCNAB2 IPCEF1 RTTN LAT2 GNA15 LRRC58 OGDHL TNFRSF10B RAB3IL1 HTRA1
